Paper: PMC12357351
Source: Rummagene, which extracts columns of genes from supplementary tables. Genes are given as human symbols even where the study used another organism, and not in the table's order.

Column: 12943_2025_2422_MOESM8_ESM.docx-0-Genes
Genes (10): EXOSC4, FANCB, GAPDH, RAD21, RAD51, RAD51AP1, RAD51D, RAD54B, RAD54L, TOP3A

Column: 12943_2025_2422_MOESM13_ESM.xlsx-Jab1_RIP-seq_counts_DEGs-RIP-seq_DEGs_and_Counts_in_MDA-MB-231_Cells
Genes (2185): A4GNT, AAMP, AAR2, AARS1, AARS2, ABCB4, ABCB6, ABCB8, ABCB9, ABCC10, ABCC3, ABCD1, ABCF1, ABCF3, ABHD12B, ABHD17A, ABL1, ABR, ABTB2, ACAA1, ACACA, ACAD10, ACAD9, ACADVL, ACKR3, ACOX3, ACP2, ACSL1, ACSS2, ACTL9, ACTN4, ACY1, ADAM15, ADAM8, ADAMTS15, ADAMTS16, ADAMTSL4, ADAP2, ADAR, ADARB1, ADCK2, ADCY3, ADCY6, ADCY7, ADCY9, ADD1, ADGB, ADGRL1, ADISSP, ADM2, ADPRS, AEN, AFAP1, AFDN, AFG2B, AGAP1, AGAP3, AGAP4, AGFG2, AGRN, AHDC1, AHNAK, AHNAK2, AHRR, AIFM2, AJUBA, AKAP13, AKAP17A, AKAP8L, AKNA, AKT2, ALAD, ALDH16A1, ALDH3B1, ALX4, AMH, AMIGO3, AMOTL1, AMOTL2, AMPD2, ANAPC2, ANAPC4, ANGPTL6, ANKDD1A, ANKFY1, ANKHD1-EIF4EBP3, ANKK1, ANKMY1, ANKRD11, ANKRD18B, ANKRD33B, ANKRD52, ANKRD9, ANKS6, ANKUB1, ANO7, ANXA11, ANXA13, AOC3, AP1B1, AP2A1, AP2A2, AP3D1, AP5B1, APBA2, APBA3, APBB3, APCDD1L, APEH, APEX2, APOL2, APP, AQP7, AQR, ARAP1, ARC, ARFGAP1, ARFGAP2, ARFRP1, ARHGAP1, ARHGAP17, ARHGAP22, ARHGAP23, ARHGAP25, ARHGAP26, ARHGAP27, ARHGAP28, ARHGAP31, ARHGAP33, ARHGAP35, ARHGAP39, ARHGAP44, ARHGAP45, ARHGDIA, ARHGEF1, ARHGEF10L, ARHGEF11, ARHGEF17, ARHGEF18, ARHGEF2, ARHGEF28, ARHGEF40, ARHGEF7, ARID1A, ARID1B, ARMC6, ARMC7, ARMH3, ARNT2, ARRB1, ARRDC1, ARSI, ASB1, ASB6, ASGR1, ASPSCR1, ASXL1, ATAD3A, ATG16L1, ATG16L2, ATG2A, ATG4B, ATG4D, ATN1, ATP10A, ATP13A2, ATP6V0A1, ATXN2L, ATXN7L3, AXIN1, AXIN2, B3GALT6, B3GAT1, B3GNT4, B3GNT8, BACH2, BAG3, BAG6, BAHD1, BAIAP2L1, BAP1, BARX2, BAZ2A, BBS2, BCAR1, BCAR3, BCAT2, BCL6, BCL9, BCL9L, BCOR, BCR, BCS1L, BDH1, BEND3, BET1L, BHLHA15, BICDL1, BIN1, BIN3, BLK, BLOC1S3, BLTP2, BLTP3A, BMP1, BOD1L1, BOK, BOP1, BORCS6, BRAT1, BRD1, BRD2, BRD3, BRD4, BRD8, BRD9, BRME1, BRMS1, BRPF1, BRPF3, BTBD19, BTBD2, BTN3A1, BYSL, C11orf68, C12orf43, C14orf93, C16orf86, C19orf25, C19orf47, C1QTNF12, C1orf159, C1orf226, C20orf144, C2CD3, C6orf132, C6orf89, C8orf34, CABIN1, CABLES1, CACTIN, CAD, CADPS, CALCOCO1, CAMK1D, CAMKK1, CAMSAP1, CAMTA2, CANT1, CAPN1, CAPN15, CAPN5, CAPS, CARD10, CARD11, CASP2, CASTOR2, CATSPERB, CAVIN1, CAVIN3, CBFA2T2, CBL, CBX2, CBX4, CBX6, CBX7, CC2D1A, CC2D1B, CCAR2, CCDC102A, CCDC106, CCDC134, CCDC137, CCDC17, CCDC174, CCDC18, CCDC191, CCDC57, CCDC71, CCDC80, CCDC85B, CCDC85C, CCDC86, CCDC88C, CCDC93, CCDC97, CCDC9B, CCHCR1, CCL3L3, CCNF, CCR3, CD19, CD276, CD2BP2, CD37, CDC25B, CDC34, CDC42BPB, CDC42EP1, CDC42EP4, CDCA5, CDH2, CDH24, CDH4, CDIP1, CDK5RAP1, CDK5RAP2, CDK5RAP3, CDK9, CDR2L, CDT1, CEBPB, CEBPD, CEMP1, CENATAC, CENPB, CENPO, CEP164, CEP170B, CEP250, CEP68, CEP72, CEP85, CEP89, CES2, CFAP184, CFAP92, CHAC1, CHAF1A, CHD3, CHD6, CHD7, CHD8, CHERP, CHFR, CHMP1A, CHMP6, CHMP7, CHP1, CHPF, CHPF2, CHST14, CHST3, CHST7, CIAO3, CIC, CIITA, CIROP, CIT, CITED1, CITED4, CKAP4, CKLF-CMTM1, CLCN6, CLCN7, CLDN11, CLEC16A, CLIP2, CLK2, CLMN, CLP1, CLSTN1, CLUH, CLYBL, CMIP, CMTR1, CNDP2, CNOT12, CNOT3, CNP, CNTROB, COASY, COG1, COG4, COG8, COL10A1, COL18A1, COL5A1, COL6A1, COL6A2, COPG1, COQ8B, CORO1B, CORO7-PAM16, COX19, CPEB1, CPTP, CR1L, CRACD, CRACR2A, CRAMP1, CREBBP, CRELD2, CROCC, CRTC1, CRY2, CSF1, CSF3R, CSK, CSNK1D, CSNK1G2, CSPG4, CSRNP1, CTC1, CTDP1, CTIF, CTNND1, CTPS2, CTTN, CTU1, CTXN1, CUEDC1, CUL7, CUL9, CUX1, CXXC1, CXXC5, CYB561, CYB561D1, CYB5R3, CYB5R5, CYBC1, CYP19A1, CYP3A7, CYTH2, CYTH3, DAB2IP, DAPK3, DAPP1, DAXX, DBF4B, DBN1, DCAF1, DCAF11, DCAF15, DCAF4, DCAF7, DCAKD, DCTN1, DDIT4, DDR1, DDX11, DDX23, DDX28, DDX31, DDX39B, DDX42, DDX51, DDX54, DEAF1, DEF6, DENND1A, DENND2B, DENND3, DENND4B, DEPP1, DEXI, DGAT1, DGCR2, DGCR8, DGKD, DGKQ, DGKZ, DGLUCY, DHRS1, DHX16, DHX30, DHX34, DHX35, DHX37, DHX38, DHX57, DHX8, DIAPH1, DIDO1, DIP2A, DIP2B, DIP2C, DIPK1B, DLG2, DLG5, DLGAP4, DLL4, DMD, DMRTC2, DMTN, DMWD, DNAAF5, DNAJA3, DNAJA4, DNAJB12, DNAJC5, DNASE1, DNM1, DNM2, DNMT1, DNMT3A, DNMT3B, DOCK1, DOCK2, DOCK6, DOCK8, DOCK9, DOK1, DOP1B, DOT1L, DPH7, DPP9, DPYS, DRC4, DSTYK, DTNBP1, DTX2, DUS1L, DUS3L, DUX4, DVL1, DYNC1H1, DYNC2H1, DYNC2I2, DYRK1B, E2F1, E2F2, E4F1, EARS2, ECE1, ECH1, ECHDC3, EDC3, EDC4, EEF1A2, EEF1D, EEF2, EEIG1, EFHC1, EFNA1, EFNB1, EGLN2, EHBP1L1, EHD1, EHD2, EHMT1, EHMT2, EIF2B4, EIF3B, EIF3CL, EIF4A1, EIF4G1, ELAC2, ELL, ELMO1, ELP6, EME1, EMILIN2, EML3, ENDOG, ENG, ENPP6, ENTPD4, ENTPD6, ENTPD8, ENTREP3, EP300, EP400, EPB41L1, EPHA2, EPHB4, EPN1, EPOP, EPS8L2, ERBB2, ERC1, ERC2, ERCC2, ERCC3, ERCC4, ERF, ERVFRD-1, ESPL1, ESRP2, ESRRA, EVC, EVI5L, EXOC3, EXOC7, EXOC8, EYS, EZH1, EZHIP, F12, F8A3, FAAP100, FAAP20, FAM110B, FAM131A, FAM156B, FAM167A, FAM193A, FAM193B, FAM204A, FAM20C, FAM219A, FAM222A, FAM229A, FAM3A, FAM3B, FAM43A, FAM50A, FAM50B, FAM53B, FAM53C, FAM89A, FAM89B, FANCA, FANCD2OS, FAR2, FARP2, FASN, FASTKD4, FASTKD5, FBF1, FBLIM1, FBRS, FBXL12, FBXL14, FBXL15, FBXL18, FBXL19, FBXL22, FBXL6, FBXL8, FBXO10, FBXO31, FBXO38, FBXO41, FBXO46, FBXW5, FBXW9, FCGR3A, FCHSD1, FEM1A, FGFR1, FGFRL1, FGGY, FHIP1B, FIZ1, FJX1, FKBP8, FLCN, FLG, FLII, FLNA, FLNB, FLNC, FLYWCH1, FMNL1, FNBP1, FNTB, FOS, FOSB, FOSL2, FOXA1, FOXA2, FOXJ2, FOXK1, FOXK2, FOXO3B, FOXO6, FOXP4, FOXR1, FOXRED2, FPR3, FRAS1, FRG2, FRMD4A, FRMD8, FRS3, FSCN1, FTMT, FTO, FTSJ3, FURIN, FUS, FXR2, FYCO1, FZD7, FZD8, FZR1, G6PD, GAA, GAB2, GAL3ST4, GALNS, GALNT2, GALNT6, GALNT8, GAS2L1, GAS6, GATA6, GATD1, GATD3, GBA2, GBF1, GBGT1, GCAT, GCN1, GDI1, GDPD5, GDPGP1, GEMIN4, GEMIN5, GGA1, GGA3, GGN, GHDC, GIGYF1, GIMAP8, GIPC1, GIT1, GJC2, GLI4, GLYR1, GMEB2, GMPPB, GNA11, GNA12, GNAL, GNAT1, GNG14, GNL1, GNL3L, GOLGA2, GOLGB1, GP1BA, GP2, GPAA1, GPAT2, GPC1, GPER1, GPR107, GPR135, GPR153, GPR161, GPR173, GPRC5C, GPRIN1, GPSM1, GPT2, GRAMD4, GRK2, GRK6, GRN, GRWD1, GSDMD, GSE1, GSN, GTF2F1, GTF2IRD1, GTF3C1, GTF3C5, GTPBP1, GTPBP2, GTPBP3, GTSE1, H1-10, H1-5, H2AC25, H2BC4, H3C10, H3C4, H3C7, H3C8, H6PD, HAGHL, HASPIN, HAUS3, HAUS5, HCFC1, HDAC10, HDAC4, HDAC5, HDAC7, HDGFL2, HDHD3, HECTD3, HECTD4, HELZ2, HENMT1, HERC1, HERC2, HES1, HEXIM1, HFE, HGH1, HGS, HIC1, HID1, HIP1R, HIRA, HIVEP3, HJURP, HK1, HMGXB3, HNRNPA0, HNRNPL, HNRNPM, HNRNPUL2, HOMER3, HOXA10, HPS4, HPS6, HRAS, HRG, HRNR, HROB, HS1BP3, HS3ST4, HS6ST1, HSF1, HSF4, HSP90AB1, HSPA1A, HSPA1B, HSPA6, HSPBP1, HTT, HUWE1, HYOU1, ICOSLG, ID3, IER2, IER5, IER5L, IFFO2, IFNA16, IFT122, IFT70B, IGF2R, IGFBP4, IGHMBP2, IKBKB, IKBKG, IL27RA, IL2RG, IL4R, ILK, IMPDH1, INCENP, INF2, ING5, INHBB, INO80, INPP5E, INPP5J, INPPL1, INTS1, INTS11, INTS15, INTS5, IP6K1, IPO13, IQCE, IQCJ, IQGAP3, IQSEC1, IQSEC2, IRAK1, IRF2BP1, IRF2BPL, IRF3, IRGQ, IRS1, IRS2, ITFG2, ITGA3, ITGA7, ITGB5, ITPK1, ITPKC, ITPR3, ITPRIP, IVD, JADE2, JAK3, JARID2, JCAD, JDP2, JMJD4, JMJD6, JPH2, JRK, JUN, JUNB, JUND, JUP, KALRN, KANK1, KANK2, KAT2A, KAT6A, KAZN, KBTBD4, KCNE2, KCNIP3, KCNJ14, KCNK6, KCNN4, KCNQ4, KCTD17, KCTD2, KDM2A, KDM3B, KDM4B, KDM5A, KDM5B, KDM5C, KDM6B, KEAP1, KHNYN, KHSRP, KIAA0930, KIAA1143, KIAA1671, KIAA2013, KIF13B, KIF18B, KIF1C, KIF22, KIF24, KIF4B, KIFC1, KIFC3, KIRREL1, KIRREL2, KLC1, KLC2, KLC4, KLF16, KLHDC4, KLHDC8B, KLHL11, KLHL21, KLHL22, KLHL25, KLHL29, KLHL35, KLHL36, KLHL42, KLK1, KMT2C, KMT2D, KMT5C, KREMEN1, KRI1, KRT17, KRT19, KRT31, KRT80, KRTAP16-1, KRTAP2-1, KTI12, KYAT1, L3MBTL2, LAMA5, LAMB1, LAMB2, LARGE2, LARP1, LARS2, LAS1L, LASP1, LDB1, LDLR, LDLRAP1, LEMD2, LENG8, LENG9, LEP, LETM1, LFNG, LGALS3BP, LGALS9B, LHX4, LHX8, LIF, LIG1, LILRB2, LIMK1, LIPT2, LLGL1, LLGL2, LMNA, LMNB2, LMO2, LMTK2, LONP1, LOXL2, LOXL4, LPIN1, LPIN2, LRFN4, LRP1, LRP10, LRP5, LRPAP1, LRRC20, LRRC36, LRRC37A2, LRRC41, LRRC46, LRRC47, LRRC51, LRRC61, LRRC71, LRRC75A, LRRC75B, LSS, LTB4R, LTB4R2, LUC7L, LUZP1, LY6G5B, LYRM9, LZTR1, LZTS2, MACF1, MACROH2A2, MADD, MAFA, MAFB, MAFG, MAFK, MAGEA9B, MAGED4, MAGI1, MAMDC4, MAML1, MAMLD1, MAN1B1, MAN2A2, MAP1S, MAP2K2, MAP2K3, MAP3K10, MAP3K11, MAP3K14, MAP3K3, MAP3K9, MAP4, MAP7D1, MAPK12, MAPK8IP1, MAPKBP1, MARCHF4, MARK2, MARVELD1, MAST2, MAST4, MAU2, MAVS, MAZ, MBD1, MBD3, MBD6, MBOAT7, MCM2, MCM3, MCM7, MCTP2, MDC1, MDH1B, MDN1, MEAK7, MECP2, MED15, MED16, MED22, MED24, MED25, MED26, MEF2D, MEGF11, MEIS3, MELTF, MEN1, MEPCE, MERTK, METRN, METTL13, METTL16, METTL22, MEX3D, MFN2, MFSD12, MGAT1, MGAT4B, MGAT5, MGRN1, MICAL3, MICALL1, MICALL2, MIDEAS, MIDN, MIER2, MINDY1, MINK1, MISP, MISP3, MKI67, MKNK2, MLLT1, MLLT6, MLNR, MLPH, MLXIP, MLXIPL, MMP14, MMP24, MMS19, MNMIP1, MNT, MOB3A, MOCS1, MOGS, MON1B, MORC2, MOSPD3, MOV10, MPRIP, MRC2, MRM3, MROH1, MRPL12, MRPL2, MRPL28, MRPL4, MRPS25, MRPS9, MRTFA, MSGN1, MSH6, MST1, MT-ND5, MT-ND6, MTCL1, MTCL2, MTG2, MTHFR, MTHFSD, MTMR1, MTOR, MTSS2, MUC1, MUC13, MUL1, MUS81, MVD, MVP, MXD4, MYBBP1A, MYBL2, MYCBP2, MYCN, MYH10, MYH7B, MYH9, MYLK, MYO10, MYO18A, MYO1C, MYO1E, MYO1F, MYO9B, MYRF, MZF1, NAA40, NAA60, NACC1, NACC2, NAGS, NANOGP8, NASP, NAT14, NAT2, NAT9, NAV1, NAV2, NBEAL2, NBL1, NBPF14, NBPF20, NCAPD3, NCDN, NCKAP5L, NCLN, NCOA5, NCOR2, NDOR1, NDST1, NDUFA10, NDUFS2, NDUFV1, NECTIN1, NECTIN2, NEFH, NEK9, NELFA, NELFB, NEU3, NEURL1B, NF2, NFATC1, NFATC2IP, NFE2L1, NFIC, NFIX, NFKB1, NFKB2, NFKBIB, NFKBIE, NFKBIL1, NFRKB, NGRN, NHERF1, NHERF2, NHSL3, NIBAN2, NISCH, NKD1, NKTR, NLE1, NLGN1, NLGN2, NLGN3, NLRC5, NLRP1, NLRP2B, NMNAT3, NMT1, NNAT, NOC2L, NOL3, NOL4L, NOL6, NOS2, NOSIP, NPHP4, NPIPA1, NPIPA9, NPIPB3, NPIPB5, NPLOC4, NR1D1, NR2F1, NR2F6, NR4A1, NR6A1, NRBP2, NRGN, NSMF, NT5DC2, NT5DC3, NTHL1, NUCB1, NUDCD3, NUDT22, NUMA1, NUMBL, NUP188, NUP210, NUP214, NUP62, NXF1, NXPH1, OGDH, OGFOD3, OGFR, OLFML2B, OPA3, OPRM1, OR13C9, OR2J1, OR2K2, OR2M7, OR2W1, OR4C45, OR4N2, OR52R1, OR6K2, OR8J3, OR9G4, OSGIN1, OTUD5, OTUD7B, P2RX5, P2RY2, P3H1, P4HB, P4HTM, PA2G4, PAAF1, PACS1, PACSIN2, PACSIN3, PAGR1, PAK4, PANK4, PARP10, PARVB, PATZ1, PAX8, PBXIP1, PCDHAC2, PCDHGA7, PCDHGB5, PCID2, PCIF1, PCK2, PCNT, PCNX3, PCSK7, PCSK9, PCYT2, PDCD11, PDE4DIP, PDE6H, PDLIM7, PDPK1, PDPR, PDXK, PEAR1, PELP1, PEPD, PES1, PEX10, PEX14, PFAS, PFKFB3, PFKFB4, PFKL, PGAP6, PGGHG, PGLS, PHC2, PHETA2, PHF12, PHF13, PHF2, PHF23, PHF8, PHKG1, PHLDA3, PHLPP1, PHRF1, PI4K2A, PI4KA, PI4KB, PIAS4, PICK1, PIDD1, PIEZO1, PIGQ, PIM3, PINK1, PIP5K1C, PISD, PITPNM1, PITPNM3, PITX1, PKD1, PKM, PKMYT1, PKN1, PKN3, PKP3, PLCB3, PLCD3, PLCG1, PLD2, PLD3, PLEC, PLEKHA6, PLEKHA7, PLEKHF1, PLEKHG2, PLEKHG3, PLEKHG6, PLEKHH1, PLEKHH3, PLEKHM1, PLEKHM2, PLEKHN1, PLEKHO1, PLEKHO2, PLOD1, PLXNA1, PLXNA2, PLXNB2, PLXND1, PML, PMPCA, PNPLA2, PNPLA6, POLE, POLG, POLL, POLR1A, POLR1G, POLR2A, POLR3A, POLR3D, POLR3E, POLR3H, POLRMT, POM121, POM121C, POMT1, POPDC2, POR, POTEF, POTEI, POTEJ, PPARD, PPARGC1B, PPCDC, PPIL2, PPM1F, PPP1R10, PPP1R12B, PPP1R13L, PPP1R15A, PPP1R16A, PPP1R1A, PPP1R26, PPP1R37, PPP1R9B, PPP2R1A, PPP2R5B, PPP5C, PPP6R1, PPP6R2, PRAG1, PRDM8, PRDM9, PREP, PRICKLE2, PRKAR1B, PRKCZ, PRKDC, PRKRIP1, PRMT2IP, PROSER3, PRPF40B, PRPF6, PRPF8, PRR12, PRR19, PRR23D1, PRRC2A, PRRC2B, PRSS27, PRSS36, PRX, PSKH1, PSMD3, PSRC1, PTCHD3, PTDSS2, PTGIR, PTH, PTMS, PTPA, PTPN18, PTPN23, PTPRF, PTPRS, PUS1, PWWP2B, PWWP3A, PXN, PYCR1, PYCR2, PYCR3, PYGB, QRICH2, QSOX1, RAB11B, RAB11FIP3, RAB11FIP5, RAB40C, RABEP2, RABL6, RAD21, RAD54B, RAD54L2, RAI1, RALGAPA2, RANBP2, RANBP3, RANGAP1, RAPGEF1, RAPGEF2, RAPH1, RARG, RASA3, RASD1, RAVER1, RBM14, RBM15, RBM15B, RBM42, RBMXL2, RCC1L, RCC2, RDH13, RDH16, RECQL4, RELT, REPIN1, RERE, RESP18, RETREG2, REX1BD, REXO1, REXO4, RFNG, RFX8, RGL2, RGP1, RHOBTB2, RHOF, RHOG, RHOT2, RHPN2, RIBC1, RIC8A, RIN1, RIN3, RIOX1, RIPK1, RIPOR1, RNASEL, RNASET2, RND1, RNF187, RNF213, RNF216, RNF222, RNF26, RNF31, RNF40, RNH1, RNPEPL1, RNPS1, RPA1, RPAP1, RPP25, RPRML, RPS6KA1, RPS6KA4, RPS6KL1, RPTOR, RPUSD1, RPUSD2, RRBP1, RREB1, RRP1, RRP12, RRP7A, RRP8, RRS1, RSAD1, RSKR, RSPH6A, RSPH9, RTL10, RTL6, RUNDC1, RUSC2, RUSF1, RXFP1, SAC3D1, SACK1A, SACK1D, SACK1G, SAFB, SAFB2, SAMD1, SAMD4B, SAPCD2, SARS2, SART3, SASH1, SBF1, SBNO2, SCAF1, SCAF4, SCAMP4, SCAP, SCARA3, SCFD2, SCRIB, SCRN2, SCYL1, SDC1, SDC3, SDF4, SDHA, SEC14L2, SEC14L6, SEC16A, SEC24C, SELENOO, SEMA4C, SEMA6B, SEMA6C, SEPTIN9, SERPINA5, SERPINB13, SERPINB5, SERPINI2, SESN2, SETD1A, SETD1B, SETDB1, SF3A1, SF3B2, SFI1, SFN, SFSWAP, SGCA, SGPL1, SGSM2, SGTA, SH2D3A, SH2D5, SH3BP1, SH3BP2, SH3BP4, SH3BP5L, SH3GL1, SH3GLB2, SH3PXD2A, SH3RF3, SH3TC2, SHANK2, SHANK3, SHB, SHC3, SHKBP1, SHMT1, SHPK, SHROOM1, SHROOM2, SHROOM3, SIK2, SIL1, SIN3B, SIPA1, SIPA1L3, SIRT3, SIRT6, SIRT7, SIX5, SKA1, SKI, SKIC2, SLC11A1, SLC12A4, SLC12A7, SLC12A9, SLC13A4, SLC16A3, SLC16A5, SLC17A6, SLC17A8, SLC17A9, SLC18A1, SLC22A24, SLC25A10, SLC25A22, SLC25A25, SLC25A29, SLC25A42, SLC27A2, SLC27A4, SLC2A6, SLC2A8, SLC35A2, SLC35E2B, SLC37A2, SLC38A10, SLC38A12, SLC39A13, SLC45A3, SLC4A1AP, SLC4A2, SLC52A2, SLC66A1, SLC75A1, SLC7A5, SLC7A6OS, SLC8B1, SLC9A1, SLC9B2, SLX1B, SLX4, SMAD3, SMAD7, SMARCA4, SMARCC2, SMCR8, SMG1, SMG5, SMG6, SMPD4, SMTN, SMURF1, SNAI3, SNAPC2, SNN, SNPH, SNRNP200, SNRNP70, SNTA1, SNURF, SNX21, SNX33, SNX8, SOCS3, SOCS7, SOD3, SON, SORBS3, SOX10, SOX12, SOX13, SOX15, SOX21, SP2, SP5, SPACA4, SPATA13, SPATA2, SPATA20, SPATA25, SPATA2L, SPATA31C1, SPATA31C2, SPECC1L, SPEN, SPG7, SPHK1, SPHK2, SPINDOC, SPINK8, SPMIP1, SPNS2, SPON1, SPRED3, SPRN, SPRY4, SPRYD3, SPRYD4, SPTAN1, SPTBN1, SPTBN2, SRC, SRCAP, SREBF1, SREBF2, SRF, SRGAP1, SRRM2, SRRM4, SRXN1, SSBP4, SSH2, SSTR5, ST3GAL1, ST3GAL2, STARD3, STARD8, STAT4, STAT6, STEAP3, STIM1, STK10, STK11, STK25, STK35, STK40, STRADA, STRN4, STUB1, STXBP1, STXBP2, SUFU, SUGP1, SUGP2, SULF1, SULT1A4, SUN2, SUPT5H, SUPT6H, SURF6, SUV39H1, SVIL, SYBU, SYDE1, SYMPK, SYNE1, SYNE3, SYNGR4, SYNM, SYPL2, SZRD1, SZT2, TAAR5, TAB1, TACC2, TACC3, TAF11L10, TAF11L7, TAF1L, TAF4, TAF6, TAF6L, TAFA2, TANC1, TAOK2, TARBP1, TARS2, TAS2R9, TATDN2, TBC1D10B, TBC1D13, TBC1D14, TBC1D16, TBC1D2, TBC1D24, TBC1D25, TBC1D2B, TBC1D8, TBC1D9B, TBCD, TBCE, TBCK, TBKBP1, TBX5, TCEAL5, TCF20, TCF3, TCF7L1, TCIRG1, TCN1, TCOF1, TDRKH, TEAD2, TEAD3, TEAD4, TECPR2, TECR, TEDC1, TEKTIP1, TELO2, TENT4A, TENT5B, TERF2, TERT, TESK1, TET3, TFIP11, TFR2, TGFB1, TGFBRAP1, TGM2, THAP3, THBS3, THBS4, THEMIS2, THOP1, THRA, THRAP3, THTPA, TIAM2, TICAM1, TICRR, TIGD5, TIMELESS, TIMM29, TIPE1, TJAP1, TLCD3A, TLE1, TLE3, TLL2, TLN1, TLNRD1, TMC6, TMCO6, TMEM115, TMEM125, TMEM129, TMEM132A, TMEM161A, TMEM177, TMEM204, TMEM214, TMEM250, TMEM259, TMEM79, TMEM91, TMPRSS4, TMPRSS9, TNFAIP2, TNFRSF14, TNFSF12-TNFSF13, TNIK, TNIP2, TNK2, TNNT1, TNPO2, TNRC18, TNRC6C, TNS2, TNS3, TOB2, TOLLIP, TOM1L2, TOMM40, TOMM40L, TOP3A, TOR4A, TP53I13, TPCN1, TPR, TPRN, TRABD, TRADD, TRAF1, TRAF2, TRAF3, TRAF7, TRAPPC12, TRERF1, TRIB1, TRIB3, TRIM11, TRIM14, TRIM25, TRIM26, TRIM28, TRIM32, TRIM35, TRIM39, TRIM41, TRIM45, TRIM47, TRIM56, TRIM59, TRIM65, TRIM8, TRIO, TRIOBP, TRIP10, TRIP11, TRIP6, TRMT1, TRMT2A, TRMT61A, TRPC4AP, TRRAP, TSC1, TSC2, TSC22D4, TSEN54, TSFM, TSKU, TSLP, TSPAN14, TSPAN17, TSPAN32, TSPAN4, TSPAN9, TSSC4, TSSK3, TTC31, TTC38, TTLL12, TTLL4, TTYH3, TUBB2A, TUBB2B, TUBB4B, TUBB8, TUBGCP2, TUBGCP6, TUFT1, TWF2, TWNK, TXLNA, TYK2, TYSND1, U2AF2, UAP1L1, UBA1, UBE2O, UBE2U, UBE2Z, UBL4A, UBN1, UBOX5, UBR4, UBTD1, UBTF, UHRF1, ULK1, UMPS, UNC13B, UNC13D, UNC45A, UNKL, UPF1, URB1, URB2, URGCP, USF1, USH1C, USP17L11, USP17L17, USP19, USP22, USP35, USP36, USP50, UVSSA, VAC14, VARS1, VASN, VAV2, VCP, VEGFA, VPS13D, VPS18, VPS37B, VPS37C, VPS51, VPS53, VSTM2L, WASHC2A, WASHC2C, WDFY3, WDR13, WDR18, WDR46, WDR55, WDR6, WDR62, WDR83, WDTC1, WFIKKN2, WFS1, WIZ, WNT5B, WNT7B, WRNIP1, WWC1, WWC3, WWP2, XPC, XRCC3, XYLB, YDJC, YEATS2, YIPF6, YJU2, YLPM1, ZBED4, ZBTB12, ZBTB22, ZBTB3, ZBTB32, ZBTB4, ZBTB40, ZBTB45, ZBTB48, ZBTB5, ZBTB7A, ZBTB7B, ZC3H10, ZC3H11D, ZC3H12A, ZC3H12D, ZC3H18, ZC3H4, ZC3H7B, ZCCHC14, ZCCHC3, ZER1, ZFAT, ZFHX3, ZFP1, ZFP41, ZFTA, ZFTRAF1, ZFYVE1, ZFYVE26, ZFYVE27, ZFYVE28, ZGPAT, ZHX3, ZIC5, ZMIZ1, ZMIZ2, ZMYM3, ZMYND19, ZMYND8, ZNF101, ZNF142, ZNF208, ZNF219, ZNF225, ZNF282, ZNF316, ZNF318, ZNF319, ZNF324B, ZNF335, ZNF395, ZNF444, ZNF445, ZNF48, ZNF500, ZNF512B, ZNF516, ZNF517, ZNF524, ZNF526, ZNF551, ZNF574, ZNF579, ZNF582, ZNF592, ZNF598, ZNF609, ZNF621, ZNF622, ZNF627, ZNF628, ZNF629, ZNF653, ZNF66, ZNF660, ZNF667, ZNF672, ZNF687, ZNF692, ZNF697, ZNF700, ZNF707, ZNF710, ZNF726, ZNF736, ZNF740, ZNF746, ZNF764, ZNF775, ZNF777, ZNF8, ZNF839, ZNF862, ZNF865, ZNF98, ZNFX1, ZSCAN18, ZSCAN22, ZSCAN29, ZSCAN30, ZSWIM4, ZSWIM8, ZXDC, ZYG11A, ZYX, ZZEF1

Column: 12943_2025_2422_MOESM14_ESM.xlsx-RIP-seq_RNA-seq_overlap_gene-Overlapping_Genes_between_RIP-seq_and_RNA-seq_in_MDA-MB-231_Cells
Genes (713): ABCB8, ABCC3, ABCD1, ABL1, ADAMTS15, ADAR, ADCY3, ADCY6, ADCY7, ADCY9, ADD1, ADGRL1, AFAP1, AGAP1, AGFG2, AHNAK, AIFM2, AJUBA, AKNA, AKT2, ALAD, ALDH16A1, AMOTL1, AMOTL2, ANAPC2, ANKFY1, ANKMY1, ANKRD33B, ANKRD52, ANO7, ANXA11, AP2A2, AP5B1, APEX2, APOL2, ARHGAP23, ARHGAP27, ARHGAP31, ARHGAP35, ARHGAP39, ARHGAP45, ARHGDIA, ARHGEF11, ARHGEF17, ARHGEF40, ARHGEF7, ARID1A, ARID1B, ARMC6, ARMC7, ARRB1, ASB6, ASXL1, ATG16L1, ATG4D, ATN1, ATP10A, B3GALT6, BAG3, BAZ2A, BBS2, BCAR1, BCAR3, BCR, BMP1, BOK, BRD2, BRD4, BRD8, BRMS1, BRPF1, BRPF3, BTBD19, BYSL, C19orf25, C19orf47, C2CD3, C6orf132, CABLES1, CAD, CAMK1D, CAMSAP1, CANT1, CARD10, CASP2, CAVIN1, CAVIN3, CBL, CBX2, CCDC134, CCDC137, CCDC85C, CCDC97, CCDC9B, CCHCR1, CCNF, CD2BP2, CDC25B, CDC42EP4, CDCA5, CDIP1, CDK5RAP1, CDK5RAP2, CDT1, CENPB, CENPO, CEP250, CEP85, CEP89, CHAF1A, CHD3, CHD6, CHD8, CHMP6, CHST14, CHST3, CIC, CIT, CLEC16A, CLSTN1, CMIP, CMTR1, CNP, COL10A1, COL6A1, CRACR2A, CRAMP1, CREBBP, CRTC1, CSK, CSNK1D, CTNND1, CUEDC1, CUX1, CXXC1, CYB561, CYBC1, CYTH2, DAB2IP, DBF4B, DCTN1, DDX11, DDX23, DDX39B, DDX42, DEXI, DGCR2, DGCR8, DGKZ, DHX16, DHX35, DHX37, DHX38, DHX8, DIAPH1, DIDO1, DIP2A, DMWD, DNAJB12, DNAJC5, DNASE1, DNM2, DNMT1, DOCK1, DOP1B, DYNC1H1, E2F1, E2F2, EDC4, EEF1D, EHD1, EHD2, EHMT1, EHMT2, EIF3B, EIF4A1, EIF4G1, ELP6, EP300, EPHA2, EPHB4, EPS8L2, ERC1, ERCC3, ESPL1, ESRP2, EVC, EXOC7, FAM193A, FAM20C, FAM222A, FAM53B, FAM53C, FANCA, FASN, FASTKD5, FBXL12, FBXL14, FBXL18, FLCN, FLG, FLNA, FLNB, FOS, FOSB, FOSL2, FOXK2, FOXO6, FOXP4, FRAS1, FRMD8, FSCN1, FTSJ3, FUS, FZR1, G6PD, GALNS, GALNT2, GAS2L1, GAS6, GATD1, GBA2, GDI1, GEMIN4, GIMAP8, GLYR1, GNA11, GNA12, GNG14, GPC1, GPER1, GPR107, GPR135, GPR161, GPRC5C, GPRIN1, GRWD1, GSE1, GSN, GTF3C1, GTF3C5, GTPBP3, GTSE1, H6PD, HASPIN, HAUS3, HCFC1, HDAC10, HDAC4, HECTD4, HERC2, HES1, HEXIM1, HGH1, HIVEP3, HJURP, HNRNPM, HNRNPUL2, HRAS, HRNR, HS6ST1, ID3, IER5L, IFFO2, IFT122, IGFBP4, IKBKB, IL4R, IMPDH1, INCENP, INF2, ING5, INHBB, INPP5E, INPPL1, INTS5, IP6K1, IPO13, IQGAP3, IQSEC1, IQSEC2, IRAK1, IRS1, ITFG2, ITGA3, ITGB5, ITPK1, ITPRIP, JADE2, JCAD, JMJD4, JMJD6, JRK, KALRN, KANK1, KANK2, KAT2A, KBTBD4, KCTD2, KDM2A, KDM3B, KEAP1, KHSRP, KIF13B, KIF18B, KIF1C, KIF24, KIFC1, KIFC3, KIRREL1, KLC1, KLC2, KLHDC4, KLHL42, KMT2D, KRI1, KRT80, L3MBTL2, LAMA5, LAMB1, LAMB2, LARS2, LASP1, LDLR, LETM1, LFNG, LHX4, LIG1, LIPT2, LLGL2, LMNB2, LMTK2, LOXL4, LPIN1, LRP10, LRP5, LRRC20, LRRC37A2, LRRC61, LSS, LTB4R2, LY6G5B, MAGED4, MAGI1, MAMDC4, MAML1, MAN2A2, MAP3K14, MAP3K3, MAP4, MARVELD1, MAST2, MAU2, MAVS, MAZ, MBD3, MCM2, MCM3, MCM7, MECP2, MED15, MED22, MEN1, MEPCE, MERTK, METTL13, MICAL3, MICALL1, MICALL2, MISP, MKI67, MLLT1, MLPH, MLXIP, MLXIPL, MOV10, MPRIP, MRTFA, MSH6, MTCL1, MTMR1, MUL1, MYBL2, MYH10, MYO18A, MYO1C, MYO1F, MYO9B, NAA40, NAA60, NACC2, NASP, NAV2, NBEAL2, NCAPD3, NCDN, NCLN, NCOA5, NCOR2, NDOR1, NDST1, NECTIN1, NEK9, NELFB, NEURL1B, NFATC2IP, NFRKB, NOL4L, NPLOC4, NR2F1, NR2F6, NRGN, NT5DC3, NUDCD3, NUP188, NUP210, NUP62, NXF1, OGDH, OGFR, OLFML2B, P2RY2, PACS1, PACSIN2, PAK4, PCNT, PCNX3, PCSK7, PCSK9, PDPK1, PDPR, PDXK, PFKFB3, PFKFB4, PHETA2, PHF12, PHF2, PHF23, PI4KA, PITPNM3, PKM, PKMYT1, PKN3, PKP3, PLCB3, PLCD3, PLCG1, PLEC, PLEKHA6, PLEKHA7, PLEKHG2, PLEKHG3, PLXNA1, PLXNA2, PLXNB2, PLXND1, PML, POLE, POLR1A, POLR2A, POLR3H, PPM1F, PPP1R10, PPP1R26, PPP2R1A, PPP5C, PRAG1, PREP, PRKAR1B, PRKDC, PRPF8, PRR12, PRR19, PRRC2A, PRRC2B, PSKH1, PSRC1, PTMS, PTPA, PTPN23, PXN, PYCR2, PYGB, QRICH2, RAB11FIP3, RABEP2, RABL6, RAD21, RAD54B, RAD54L2, RANBP3, RANGAP1, RAPGEF1, RAPGEF2, RARG, RAVER1, RBM14, RBM15B, RCC1L, RECQL4, REPIN1, REXO4, RHOBTB2, RHOG, RIC8A, RIOX1, RIPK1, RNF213, RNF40, RNPEPL1, RPP25, RPS6KA4, RPUSD1, RTL10, SAC3D1, SACK1D, SAFB2, SAMD1, SAMD4B, SAPCD2, SART3, SCAMP4, SCRIB, SDC1, SDC3, SETD1A, SF3A1, SFN, SGSM2, SH2D3A, SH3PXD2A, SH3RF3, SH3TC2, SHANK2, SHANK3, SHB, SHMT1, SHROOM1, SHROOM2, SHROOM3, SIK2, SIPA1L3, SIRT7, SKA1, SKI, SLC12A4, SLC12A9, SLC16A3, SLC25A10, SLC27A4, SLC2A6, SLC35A2, SLC35E2B, SLC38A12, SLC45A3, SLC4A2, SLC7A5, SLC9A1, SMAD3, SMAD7, SMARCC2, SMG5, SMG6, SMPD4, SNX33, SNX8, SOCS3, SON, SORBS3, SOX13, SOX15, SP2, SPECC1L, SPEN, SPG7, SPINDOC, SPRN, SPRY4, SPRYD4, SPTAN1, SPTBN1, SRCAP, SREBF1, SREBF2, SRRM2, SSH2, ST3GAL2, STAT6, STEAP3, STIM1, STK10, STK35, SUFU, SUGP1, SUN2, SUPT6H, SURF6, SUV39H1, SYDE1, SYNE3, SYNM, TACC2, TACC3, TAF4, TAF6, TAOK2, TATDN2, TBC1D10B, TBC1D13, TBC1D2, TBC1D24, TBC1D2B, TBC1D9B, TBCE, TCF7L1, TEDC1, TELO2, TENT4A, TERT, TFIP11, TGFB1, TGFBRAP1, TGM2, THOP1, THRAP3, TIAM2, TICRR, TIGD5, TIMELESS, TIPE1, TJAP1, TLE3, TLNRD1, TMEM250, TMEM79, TNK2, TNPO2, TNRC18, TNRC6C, TNS2, TNS3, TOMM40L, TOP3A, TRERF1, TRIM11, TRIM14, TRIM26, TRIM28, TRIM32, TRIM35, TRIM56, TRIM65, TRIM8, TRIOBP, TRIP6, TRMT61A, TSC2, TSPAN9, TUBB2A, TUBB4B, TUFT1, TYSND1, U2AF2, UBA1, UBN1, UBTF, UHRF1, UMPS, UNC13B, UNC13D, URB2, USP22, VAV2, VCP, VSTM2L, WDFY3, WDR55, WDR6, WDR62, WDR83, WWC3, XRCC3, XYLB, YEATS2, YLPM1, ZBTB12, ZC3H4, ZFHX3, ZFYVE28, ZGPAT, ZHX3, ZMIZ1, ZMYND19, ZNF101, ZNF142, ZNF219, ZNF318, ZNF395, ZNF445, ZNF48, ZNF512B, ZNF551, ZNF592, ZNF622, ZNF629, ZNF653, ZNF66, ZNF700, ZNF707, ZNF736, ZNF746, ZNF865, ZNFX1
